Paper: PMC7611352
Gene lists read by software from the paper's tables and supplementary files (Rummagene). Names were converted to human gene symbols, whatever the organism studied; row order is not kept.

Column: v1.xml-Table_2-Transporter_gene
Genes (5): ABCC2, ABCG2, SLC22A3, SLC7A7, SLCO2B1
